Paper: PMC6857166
Gene lists read by software from the paper's tables and supplementary files (Rummagene). Names were converted to human gene symbols, whatever the organism studied; row order is not kept.

Column: 13048_2019_Article_578.nxml--Catelogy
Caption: establishment of the PPI network was constructed via Cytoscape software, including 270 nodes and **1**  Hub genes for highly differentiated expressed genes ranked in Cytohubba plugin of CytoscapeEPCCDK1DTLE2F8FAM83DCDCA7CEP55MELKMCM2RRM2KIF14TRIP13ECT2HMMRPRC1CENPUKIF4ADLGAP5KIF15TOP2ANUSAP1
Genes (20): KIF15, TTK, NCAPG, CDK1, KIF20A, MCC, RAD51AP1, CENPF, CDC20, TOP2A, PCLAF, KIF11, DLGAP5, RRM2, NUSAP1, PBK, BUB1B, CCNB1, BUB1, CCNB2

Column: 13048_2019_Article_578.nxml--Rank_methods_in_cytoHubba
Genes (19): CCNB2, KIF15, RRM2, CCNB1, KIF20A, DLGAP5, TOP2A, MELK, CENPF, NUSAP1, BUB1B, DTL, CDC20, UBE2C, TTK, KIF11, BUB1, PBK, NCAPG

Column: 13048_2019_Article_578.nxml--Unnamed_2
Genes (20): CENPF, KIF11, KIF20A, KIF15, BUB1, NUSAP1, CCNB1, DTL, MELK, NCAPG, TOP2A, BUB1B, CDC20, UBE2C, HMMR, PBK, RRM2, TTK, CDK1, DLGAP5

Column: 13048_2019_Article_578.nxml--Unnamed_3
Genes (20): CEP55, CENPU, TRIP13, E2F8, KIF14, DTL, MCM2, SACK1D, TOP2A, DLGAP5, KIF4A, NUSAP1, CDCA7, RRM2, HMMR, ECT2, PRC1, KIF15, MELK, CDK1
